Paper: PMC9539848 (part 1 of 2)
Source: Rummagene, which extracts columns of genes from supplementary tables. Genes are given as human symbols even where the study used another organism, and not in the table's order.

Column: PATH-257-579-s004.xlsx-HEY1-NCOA2_key-direct_targets-AARD
Caption: to as ‘HEY1–NCOA2 key‐direct targets’ in this article, is available in supplementary material, Table **S3**  Table S3. HEY1–NCOA2 key‐direct‐target genes  Click here for additional data file
Genes (672): TCF7L2 MEGF11 ZNF367 WNT11 PTCHD4 VWCE NCOR2 PPARGC1B CRACDL RDH10 INA NETO2 CAMK2B CORO2B KIAA1549 PROC GLCCI1 IL17RB HECW1 THRB EML6 RYBP RSPO3 FAM78A IL16 FOXO1 TMOD1 JPH3 PIK3AP1 FAM241A RTL10 PTH1R MRPS6 CDK5R1 CACNA2D2 SYNJ2 PITX1 WNT1 TMEM171 IL6R NEURL1 HES6 NKD1 PDE8B C11orf96 RNF157 PURG GFI1 SSTR1 COLEC12 C1QL1 RCSD1 DLK2 EPHA7 SLC16A6 SOX7 LBH GFRA2 TRIM67 KDM7A GBX2 ITGA4 PID1 OLFM2 SLCO3A1 CEBPA MCOLN3 ZNF804A EPHB6 CYP1B1 ITPK1 KCNS2 GRM4 VEGFC FNDC5 COL19A1 SEMA6D PRAG1 PPM1E HTRA3 PDE10A KIF26B PITX2 NKX3-2 MYL3 KATNAL2 DNAI3 TMEM132B PRRT4 NRP2 THSD1 NPAS1 PLXNC1 HSD11B2 NUP210 SLCO2A1 AVPI1 GRID1 ST6GAL2 ADGRA3 FRY ZFYVE28 ST6GALNAC2 FMNL1 ZNF860 ST14 RAPGEF5 TRPM6 ID4 SAMD3 ELMOD1 TMEM163 NUDT11 GLI2 CACNG4 TRIB1 DEF6 ENPP1 ZNF385D CIBAR1 SCARF1 GADD45B SLC22A23 GCOM1 KCNA2 EPOP RAPGEF3 SLC6A6 FAM107B SPRED2 PMEPA1 LRRTM1 CYP26B1 HESX1 POU3F2 UGT8 ANKH SMIM38 CCNI2 NPTXR KLF10 HERC5 FGD4 STEAP3 DLL1 NTSR1 RASL10A FHOD3 KCNK12 ZDHHC23 IFITM10 KIF21A ADRA2C BRI3BP BMP2 SMKR1 EGR3 SH3RF3 EMID1 AFF2 TUBA8 TLL2 MTUS2 FOXQ1 EZH2 GRB14 SVEP1 PLEKHA7 SPECC1 GREB1L SLC1A2 CITED1 KCNJ12 MCOLN2 ELAVL2 CABP7 ITGA9 ADGRL3 NOVA2 GRB10 RUNDC3B PHLDA1 RGS2 SFRP1 MAF HOPX CXCL14 PAX6 PRDM6 TIAM1 NGFR MAML3 TMCC3 TMEM37 NPNT B4GALNT3 ADAMTSL2 ZBTB7C SERPINE2 ARC LFNG KCNK2 ARAP2 SYTL2 ANGPTL2 SPTBN5 PIK3IP1 IQGAP2 COL12A1 SYT2 OVOL1 PRCD ANO1 AQP5 ADAMTS9 ITGA6 FAT1 CCNA1 CAMK4 SLC48A1 ELAPOR2 VTN FLRT2 DYNC1I1 TIMP3 SLC22A3 TNFAIP8 CCDC3 SYBU PRKAG2 APOA1 PODXL IL15RA ANKS1B RBPJ KCNH1 KCNQ5 SFRP4 N4BP2L1 ARHGAP20 PPP4R4 SPOCK3 SATB1 EEIG1 SAMD5 CRYBA2 LHX2 NDRG1 NETO1 MYB PTGER2 MKX BCL2 MEST PRKAR2B KIFC1 C3orf70 CHRM3 SEMA3C LRATD1 CACNA1D BHLHE40 TGIF1 OSBP2 MED12L NXPH2 SORBS1 PHF21B SOX8 AUTS2 SORCS2 TSHZ1 ZNF704 LHX6 CACNA1C CYP46A1 LPAR3 GALNT14 EPB41L4B ITPR3 POU3F1 NEGR1 SCN3B FGFR2 NPTX1 MGAT4A TMEM130 PPP1R14A PPP2R2C PLXNA4 DDHD1 EPB41L1 ISM1 HSPA12A SIRT1 TWIST2 FAM162B GPR39 LGR6 C9orf50 TRIL ENO3 PREX1 RGMA ACTN2 ATOH8 GRHL3 AR DRAXIN REL HES1 TLE3 STOX2 HEXB COL15A1 IHH TSPAN18 SPTBN2 TSPAN5 SLCO4A1 TSPAN9 SHANK2 MT2A UNC5A LRP4 VSTM4 FANCE SYNE1 RASSF5 COMP NOTUM CXXC5 LRP8 ITGB4 PELI2 CAMKK1 LONRF2 SLC39A8 SLC35F3 OLFML2A PLCL1 PTPRO RELN KCNK6 FOXC1 NR3C2 WNT10A FOXO6 MEX3B ARSB SOBP POPDC1 ANKRD44 GPR153 SERTM1 PAQR9 THBD FGF18 N4BP3 ALX4 NDRG4 EGR2 WNT10B NEURL1B EPHA8 EXPH5 SNTB1 LMO4 FGF20 ZNF521 HHEX ABCG2 PTPRU HIVEP2 CADM1 KSR2 PCDH1 KIF26A PCBP3 SCN4B FGFBP3 EML1 GP1BB FBLN2 WNT9A ALKAL2 IGF2 WIPF3 CD83 KIF21B LYPD6 COLGALT2 HMGB1 CYP24A1 NOL4L PLLP HECW2 LGR5 PLPP4 NTNG1 OPCML KLHL29 TCF7 MYEOV DCHS1 GALNT12 NR4A2 CCN3 DNER SMAD3 ESR2 LGI2 NRCAM SMPD1 CD1D MCTP1 DLL4 VASH2 KCNK13 NECTIN1 TMEM70 NOG LDLRAD4 OCA2 CRLF1 NECAB2 RAB27B DCDC2 ELFN2 PRMT8 GATM JPH1 RIMS1 OPRD1 MMP2 MAN1A1 CDYL2 KCNH2 KCNJ5 TRIP13 SLIT2 RNF125 FOXD2 CSF1 PITPNC1 RBM20 TBC1D30 WWC2 ZNF469 DLX2 GRK5 NCAM1 HS6ST1 NANOS1 PARM1 IL17D MMP16 REEP1 ATXN7 HRK TMEFF1 TRIOBP SUSD4 NRP1 COL27A1 GALNT18 PDGFRA GADD45G SOCS3 MYZAP C2 ABTB2 SLC7A4 TIPE3 INSYN2A RBPMS2 PTGR3 CLSTN2 ACSL1 CIT PACSIN1 MAFB NR4A1 NPL RASSF10 ADAMTS8 KCNK1 SHH CHRDL2 KCNF1 PIK3R1 NGEF EGFLAM EMILIN3 ZMIZ1 REPS2 LRFN5 PALD1 WNT4 GPRC5B RGS16 NPR1 RARG JARID2 RANBP9 NSG1 GDF6 KLF4 CYGB GNAO1 ALK NEO1 RGCC GNB1L PDE1B CSGALNACT1 COL8A2 KCNK9 SCN5A PGBD5 TRIM36 CHST1 MDGA1 ITGB5 PCSK6 ANK1 EPHB1 TBX2 KAZN AXIN2 SLC5A3 LEF1 NTN1 MAN1C1 TMEFF2 RET PRTG SHROOM2 RSPO2 TMEM158 ACVR1C CPNE5 PPM1N SNCAIP NRG1 GABBR2 ZNF423 CRACD SMPD2 EFNA5 JAG1 ZYG11A JAG2 PRRX2 HS6ST3 STXBP5 GFRA3 PIF1 STIM2 HTR7 HMGA1 ADCY7 C2CD2 PCDH7 ADGRB3 RASD2 ABTB3 EFR3B SCN1B LYPD6B NDNF GUCY1A1 KLF14 B3GALT5 CHST2 NUAK1 CBFB FAM222A CAMK2N2 PTCH1 CDH4 BEAN1 SAPCD2 BCL11B SLC8A3 MME ILDR2 ATXN1 ERFE TRMT9B MAP3K21 SLC6A15 AFF3 SP6 NALF1 FOXF1 TMEM44 GJD3 ADGRB1 FA2H SYT7 GNAL SOX4 RNF182 NCALD NHSL2 HHIP LRRC4 SH3TC1 TBX1 GALNT16 ZNRF3 ITGB8 SP9 ADRA1B GDF7 KISS1R LHX4 KCNMB4 CD24 PDGFB STAC2 GCLC LAG3 TACSTD2 PRDM8 SESN3 CD6 PDE4D WNT7B RASL11B PPIL6 SERTAD2 DENND3 SNX10 EFNA2 NKAIN1 SEMA7A CNIH3 SMAD6 PIK3C2B BACH2 BMP6 LOXL4 SDC3 LRRC10B CLMP RTN4RL1 FRAS1 GPR143 TRIM26 EBF4 BNC2 WNT7A BCL2L11 SRRM3 MSX1 KCNB1 SNED1 RASGRF2 SAMD11 MAST4 RAMP1 SLCO5A1 SMAD7 HES2 RNF152 GATA4 PDE3A UNC5B CDHR3 RHOU

Column: PATH-257-579-s008.xlsx-HEY1-NCOA2_vs_HEY1-geneSymbol
Caption: which (1,563; 64%) showed increased expression in MSC‐HEY1‐NCOA2(+) cells (Figure 3A, supplementary material, Table **S2**)  Table S2. Differential gene expression (DGE) analysis  Click here for additional data file
Genes (2380): SLC6A6 LPIN3 GPR39 KCNK9 IL1RAPL2 IL7R SAPCD2 THBS1 RAPGEF5 HBA1 CYP7B1 NKAIN1 MAST2 HSPB1 MATCAP2 NPIPB12 AMY2B DNAH7 SLC35F2 AFF2 ATAD5 ZNF713 FGFR2 LPCAT2 SCML2 RUMY2 DUSP5 ATP8A2 ADAM32 DNAJB2 SEMA3C SPINT2 RELN TXNIP CDH24 PRXL2C LAD1 LRRN3 HIC1 TCP11L2 RNASE4 MT2A MSX1 CA14 PPM1N LYPD6 CCNB2 DHRS12 UBE2QL1 IFI44L IRAG1 CCIN CARD16 CAMK2B PSG9 TMEM255A RADX KLF9 CBR4 LMO2 GPR85 WNT1 NEFL ZNF724 IL17RD ARHGAP11A MAD2L1 AVPI1 GRK5 PRMT8 CTSW NRP2 TRIM36 TXLNG NGEF ADGRA3 ZNF711 NCKIPSD PAX6 NLRP1 PECAM1 CITED1 TTK DDIT4L TES SP6 HRCT1 DGKG CFAP299 PLCB4 CXCL8 GUCY1B1 GSDMA CIP2A CYP26B1 NPIPA8 C17orf107 KCNJ5 RAB38 MAP3K6 CLMN FGF18 SHOX PHOSPHO1 CCBE1 PDE2A ADA2 TRH MAFB JAKMIP3 PAQR9 HMGA1 CSDC2 RAI14 KDM4C RAB27B EFNB1 TMEM74B DDR1 MPP2 ARHGEF37 ABTB2 GCH1 CYTH3 A2M PRND SMYD2 ANG RTL10 CA9 CIT TTC9 CIBAR1 NTSR1 STING1 SNCG GABRB3 GALNT16 TAS2R1 LRP4 FAM162B PRAG1 FRAS1 CD83 FSTL5 PLCD4 GPR17 C21orf91 AR UNC5A NEURL1B SERPINE1 FAM241A PGCKA1 NHSL2 CCNE2 WNT2 IL17RB TLCD2 SOX8 SLC25A20 MSANTD3-TMEFF1 SBK2 DDIAS CHCHD10 TGM1 LDLRAD4 TNC APOLD1 DRD1 SOX6 PDLIM1 METRNL GRIK4 IFI44 FCRLA TMEM132B ELAVL2 PLPP2 NETO1 SPIN4 MTUS1 LHX4 MCM4 RHEBL1 FOXM1 PGK1 WNT2B MEF2B PPP1R1C MCTP1 ZP1 RASL11A LSP1 EPDR1 CTSV FOXF1 UGT8 NUDT11 ARSI LEF1 SESN3 PTPRB PALD1 KIF14 DYSF CGN AJM1 CEBPD SH2B2 RHOC SYT2 PCSK9 SH3TC1 NDE1 SPTBN2 TUBA8 GATM SCN3B DEPTOR SULT4A1 ST8SIA4 SH2D4A PIWIL2 FCMR TRPV2 VASH2 HSD11B2 ATP10A TMEM63A KCNJ15 UTS2B FA2H SLC16A1 TAFA3 NEGR1 IGFBP6 RRAD ESCO2 PTPRQ ANKS1B PFKP SMCO3 LIPH AHNAK SNCAIP CAMKK1 ELAPOR2 HECW1 COL6A3 GPRC5B ABLIM3 CSTB TRPA1 TIAM1 SGCD HROB ATP8A1 SMIM5 SOAT2 ADRA2C CENPK GSTM4 SYNE1 MALL SRPX REPS2 ERICH5 DNM3 SERTAD2 LPAR6 NR4A2 LHFPL6 NEO1 NKD1 GAS2L3 PEAR1 CCN4 HJURP ATP8B1 COL8A1 MYOZ2 CEMIP PRELP GSTM2 BRI3BP TNFSF4 PAX3 LAT2 SLC46A1 KANK2 ZBTB2 SLCO2A1 ADAMTSL2 IL34 PDGFB TMEM139 SLAMF8 IL17D CKS2 N4BP3 MROH2A MT1X CCN5 GRIK5 KCNG1 BEX1 IFITM10 TMOD2 BMP8A DNAJC22 SVEP1 AFAP1L2 HK2 FLACC1 HOPX BIRC5 CENPF MAMDC2 UBL3 TRPM2 VWCE GNG11 CYB561 EPHA7 SLC35F3 DENND2D SLC27A6 KISS1 NEFM ALOXE3 BMP8B DUOX2 CORO2B MAFF DSP FAM184B CTPS1 PRR7 GAL ITPKB SPMIP1 CELSR3 BCL2 RIPOR3 KIF2C CHRDL1 MEF2C MUSTN1 CFD KIFC1 SAMD12 VIT GALNT18 HLA-G GABRA5 TRPV4 GLT8D2 EGR2 KCTD20 SFXN3 ATP2B3 STEAP3 TLE3 TGIF1 IFIT1 KLHDC10 NPR1 COL25A1 MEX3B S100A3 GRB10 GLI2 PDE1C COL19A1 CGB7 THSD1 ALK NFASC IFI30 CLDN16 ANGPTL4 ABHD5 DNAH5 NRARP OASL ITPR1 SLC46A2 SULT1C2 KIF26A NPNT OPCML GRM4 CXCL14 TMEM130 CLDN11 TRIM26 ARHGAP28 SLCO5A1 GJD3 PLCL1 CSRNP3 ZNF469 ABCC3 SLC7A5 PC TRAF1 PADI2 ENDOU SERPING1 P2RY6 CENPE TMEFF2 PITX2 DYNC1I1 SYT7 CNN1 ANXA8 BTN3A3 PDE1A SPON2 SP9 TRNP1 FNDC5 CSGALNACT1 IL24 MYCL HSD3B7 PRDM8 SYT13 PACSIN3 KCNQ3 EPPK1 ISLR RGS20 SYNJ2 RASGRF2 HSD17B8 BNIP3 WNT7A LGI1 HSBP1L1 VIPR1 MMP8 AKR1B10 CAVIN3 SMIM10L2B MYCN LRRN4CL EFR3B FZD2 PGF PDGFRL GP1BB JAG1 HES6 PLXNA4 IL2RB VIP ABCB6 TPD52 P2RX4 PPP1R14A PRRG4 MELTF FAM110D CYP1A1 ECI2 PRR5L PRDM1 SUSD2 ANO1 SPTLC3 RBM43 NR3C2 HSD17B2 RRAS ABI3 GGACT TMEM44 HSD17B6 MCOLN2 FLRT1 TNFSF15 PGAP4 SLC1A2 PRKAG2 TMOD1 STK17A HESX1 ARHGEF16 NETO2 VSTM4 KLF7 ORC1 SHH GSTA1 ST8SIA1 NTNG1 IQGAP2 TMEM61 ALDH1A2 SLC16A4 PSG1 PCLAF CNKSR2 PLLP TEC GUCY1A1 MYZAP ANKRD44 EVA1C PDE7B RAMP1 LRFN5 MEGF10 IL15RA DEF6 SH3BP1 KLHL4 ZYG11A MICOS10-NBL1 TWIST2 WWC1 SLC2A14 FAM153A TCAF2 ICAM4 SEMA7A HELLS SLCO4C1 SYN2 PRR36 PRSS3 B3GALT5 ITPR3 OCLN ASF1A TET1 ALX1 UBALD2 MAP1LC3C UBE2C PPP4R4 WNT11 ADAMTS9 POPDC1 SAMD14 HERC5 KLF10 SNCA DRAXIN SNX22 PDE10A ATL1 CDC6 NEIL3 MIMS2 REL ANGPTL2 IGSF23 REEP1 CDC45 SLITRK6 SLC19A2 ITGA9 DOCK3 SQOR DGKB PTGES PTTG1 DCHS1 LYPD1 PLAC1 ROS1 GRAP POU3F2 TAP2 GGA2 MYL2 ZBTB24 GBE1 SAP30 CARD19 SLC18B1 GPNMB ESR2 ZNF385D TCEAL3 ANPEP KIF21B CD1D BCL2A1 BBOX1 BEAN1 DHRS2 KRT17 PKP3 C2CD2 GSDME TTLL5 SLIT2 GPAT3 STMN3 BANK1 BCOR DMPK TLR2 GPR146 TMEM223 EPB41L1 LGR6 NRXN2 VSNL1 RECK FGF2 PROSER2 JAK3 PRR16 HCFC1R1 CD7 DMD HIF1A MAP3K7CL LYL1 HHEX MISP HMGB3 NTN4 PPIL6 MCM7 SCHIP1 ITGB4 STARD5 GMPR BCL2L11 C17orf113 S100A2 LHX2 PACRG ADGRE2 THRB CAP2 SPC25 HEYL ITPK1 SLC68A1 OPRD1 RAB7B DENND2A VAMP7 MATN3 CDCA5 TGFA SDHAF1 RASEF GRHL3 TFEB PODNL1 LOXL4 ATG4C NMT2 TMEM158 PHLDA1 ANKRD35 MGAT4C BST1 ACADS GLYATL1 TRIM7 NDC80 FAXDC2 AKR1C1 FANCI DOK2 KRTAP2-2 EGR3 B3GNT7 CXCR4 PPP2R2C PLIN2 SLC6A15 IL18 RFLNA PARVB TNFRSF10C TAMALIN PRTG DSCC1 C1QTNF6 HMMR PGBD5 ARMS2 CRABP2 TMEM71 DCC PVR SMAD7 MERTK SULT1E1 CALML4 GUCY1A2 UMODL1 SLC20A2 INPP5A ATXN1 CXXC5 GLIPR2 OLFML2A CRIP2 BATF3 JPH2 AMDHD1 C19orf33 ANXA3 PLAC8 EPHA8 CYP1B1 FLG FAIM2 SOCS3 ZNF488 TACSTD2 GJB5 EPHA1 GPR68 SYN3 CKS1B WNT5A PLAC9 RHOU RGS2 CLSTN2 AUTS2 CGB5 CDKL2 EBF4 SYCP2 AFF3 LGALS9 MXRA8 PRKAR2B STXBP5 RFC3 TBX2 PTGER2 NCKAP5 GLUL SNAP91 FANCA GLRX DNAJB4 IGF2 SLC1A3 PCDHGA9 BDKRB1 CADM1 ADGRL3 THNSL2 TCF7 AXIN2 POLI RAD51AP1 CD177 MMP2 PRKCB TTLL7 SNAI2 CNTF MB21D2 MEST PDE3A LRRC4 KCNS2 RASGRP2 AFP NPR3 LRRN1 ID4 ST3GAL6 GDF5 GOLGA8S TMCC3 LCP1 FBXL14 PM20D2 LMO3 PLCD1 DENND2B EXOC3L2 SNED1 NPTX1 ESM1 E2F7 NUP210 COL27A1 DES IGFBP5 HOMER2 PGM5 RASL11B PMAIP1 NDRG1 BIVM-ERCC5 LAT RIMBP3C BRIP1 DAW1 POFUT4 ELN EPB41L4B EMILIN3 AREG PPP1R13L CPA4 TSHZ1 SELENBP1 EPOR KCNH1 GRID1 HSD11B1 TMEM47 CRIM1 PATJ KMO CRYBG3 SIPA1L2 ANKRD1 XIRP2 DLL1 ITGB1BP2 MANSC1 KCNH2 CYP46A1 CGB3 TSPAN5 TXNRD1 TFAP2C GATA4 OSCAR ITGB3 SLCO3A1 HSPA12A CTXN1 ENOSF1 PPFIA4 STAC2 CDX1 MKX SMIM10 CGB8 FGFBP3 SMPD1 GFRA3 NPL PMP22 ZNF860 SMPD3 GAP43 GLYATL2 SPOCD1 RNF39 MARCHF3 SYTL2 CEMIP2 CYP24A1 LCE2A SNX32 USB1 SGSH DNA2 CARS2 TH VCAM1 RFLNB TMC6 AQP5 WNT6 TMEM119 DEPP1 NCOR2 RIN1 SERPINB7 CARD9 IMPA2 KIF18B ELL3 KRT19 SGO1 FAM222A KRTAP4-8 CACNA2D2 HS3ST2 ANXA8L1 SLC22A23 PTGIR VTN TRPM6 HGF LIG1 PCDH12 COL14A1 UNC13D APOA1 PDGFRA IL11 GFPT2 CTSK LGI2 CABP7 CHRM3 RIMKLA GJB2 CRHBP VSIG10L YPEL4 PKD1L1 KIF26B CDT1 RFX2 ZNF804A MYO1D ZBTB7C FSIP1 PLXDC2 MCMDC2 CCL2 NIM1K CDON ELFN1 MAN2A1 FBXL15 ATCAY SATB1 SDC3 SMOX ANKLE1 COLGALT2 PBK SLC37A2 RPP25 H2BC9 GBX2 RASGRP3 SPECC1 SLC16A7 SYTL1 ADGRL4 KCNK3 DIO2 MYL3 NPY4R2 PHF21B PSG4 GEM CNNM1 KLF4 TIMP3 EPHA3 CITED2 CDKN2B BRINP1 MBNL3 PPARGC1A ACTN2 STAB1 IQGAP3 STX1B ACTC1 TSPAN15 PTCHD4 FAM171A1 OTOF PXDNL MAP3K14 TRIL TROAP TMTC2 ZNF442 NALF1 SEMA3B TOX EEIG1 SLAMF7 CHAF1B NDRG2 PTGES3L TFDP2 SPOCK3 LRRN2 DHRS3 RPS6KA5 HLA-DPB1 USP49 SERPINF1 EFNA2 DISP1 CLIC3 EGFLAM HMGB1 LUZP2 TMEM88 TMEM191C IL12A TAGLN3 CCDC102B DLK2 TGM2 XRCC3 SCARB1 ETS2 PSORS1C1 PTH1R CCNA2 NOVA2 GRAMD1B FRMD4B LRATD1 SLC16A14 INMT RGCC LHX6 KRT8 ADAMTS1 PAMR1 KCTD11 CCDC3 LBX2 GLCCI1 RAB11FIP1 CNGA3 THBS4 ALKBH7 PRELID2 CPPED1 ARID5B NDRG4 UPK1A SCEL CCDC107 ICAM1 TSPYL5 KCNK13 SMAD6 PPM1H SPATA6L TMEM92 EPSTI1 VEGFC RGS11 AGBL3 PODN DPYSL4 ME3 ENO2 ADM ABCC6 RAET1L BACH2 GPR3 CENPV PARP9 ST6GALNAC2 FOXQ1 OLR1 OLFML3 SLC2A5 CDK18 PCDHGC5 PIEZO2 KRT15 TRIM6 TGFB2 TM4SF20 SORL1 ALKAL2 KCNU1 ZNF365 LDB3 HES1 ZFP69 MAB21L2 TMEM163 WNT10B PGGHG CHST7 PLEKHA7 GNAL RASGRP1 SLC2A3 ZNF774 PLCH1 LIPA RDH10 RELL2 TLR5 LRRIQ1 TUBA4A C1QTNF5 AKR1C2 MXRA5 LMTK1 ITGB7 B3GALT4 KCNMB4 SOX4 ZWINT TNNT1 EFCAB6 CENPU EML6 SKA1 KISS1R STMN4 KCNB1 FBLN5 DUOXA1 GPR35 C1QL1 PARM1 CDK5RAP2 PTPRU NRP1 LIMD2 KIF24 CIB2 MAF ARG2 TMEM40 BATF2 PTPRR NET1 SYBU ABCB1 KRT7 FGF20 ARL4A ERFE ELFN2 SIRT4 PFKFB4 NTN1 NEDD9 F3 CBFB CCDC184 TM4SF18 VSIG1 STMN1 ADPRH RNF24 TAPBPL TSPAN9 DPY19L2 PASK COMTD1 OLAH GPR137C MAFA BMP6 SLC2A12 CLDN6 MAPT PKMYT1 ASB5 KDM7A MT1G ALG10B MSMP PLK4 ST14 AQP10 CELF2 BRCA1 SIRT1 CFI MASP1 CD163L1 TRIM55 ZBTB20 EPHB3 REST ARSB ERBB3 ATP1B2 GCNT1 DMKN APOOL MYOZ3 P2RY2 SCN4B CCDC33 LPAR3 CSF1 TG CPA3 CREB3L1 MAN1A1 CDO1 SOST GPN1 BMP2 DKK1 GALNT3 P2RX7 FGD4 SLA GFI1 PCDHGB1 RASSF10 FAT2 FOXE1 ANKH NSG1 PLPP4 THBD MEDAG SKA3 ANK3 ITGB8 MYH9 RBKS IRF1 DHRS13 TMEM169 SOD3 FAM167B ABCG2 DHCR24 SYP FAM162A CGAS FRY HS6ST3 ATOH8 UCP1 NDNF CEP72 PLEKHA6 SPAG4 AQP1 MAML3 MGAM CCDC88C GABBR2 FAM107B EMILIN2 DPF1 C9orf40 ZNF443 IL18R1 C7 SFMBT1 SLC25A4 RRS1 KIF20B SMCO4 PIK3AP1 RET NAP1L2 ZNF680 EPHB6 RAB39B IL16 PRSS23 LYPD6B MEGF11 TNS2 PRIM1 FANCD2 ISLR2 BCL11B NABP1 CCNA1 PLD1 TPH1 COL12A1 SCIN PRICKLE1 SLC24A3 CRYAB DSC2 CXXC4 JPH1 COL26A1 ITGA4 RASD2 WWC2 NPM2 SLC38A5 LMO4 PIK3C2B RBBP9 LZTS1 OPHN1 STC1 RGMA CD70 PHF11 CORO2A ALOX15B SNTB1 TUFT1 KCNG2 ENPP4 EML1 CD109 DUSP9 NEURL1 ITGA7 ABCA3 MRPS6 ETV1 CDC20 ADGRG4 ZSWIM5 BICDL1 ELK3 TNS1 COXFA4L3 MME ARHGAP6 FLVCR2 SMKR1 ANO2 CXCL5 SULT1B1 FBLN2 CAVIN4 ZNF519 MED12L CENPH DIO3 SULT1A4 RARG COL6A6 OSBP2 NUAK1 GCLC PRXL2A HES2 PLEKHS1 PHLDB2 RBM47 PREX1 PITX1 SETBP1 DEPDC1 TRABD2A FAABTP LRRC17 DOK3 CDA DNAAF19 HAPLN4 SAMD10 PVRIG MN1 SMIM43 DLL4 CHST1 RTL1 TRMT9B POU3F1 PNMA8A EPOP PPARA TTC21A ACVR1C MPDZ GRIN3B CDKN1C GDF6 PARD6G RIMBP3B SYT12 ZDHHC14 ALDH1B1 GRIN2A ALDH1L1 MNMIP1 SERPINE2 SYT4 HS6ST1 OLFM2 SPRY3 CDCA8 TMPO FRZB FGFR4 ARRDC4 TFR2 PRRT4 SLC12A8 MCM10 NPIPB13 SDC2 PPARD MTBP TMEM220 MEGF6 MYCT1 GJB3 ALX4 JCHAIN CALCRL GOLT1A CACNA1C DMRT1 ADCY7 DNASE2B CCND1 PAQR7 ARL6IP5 PNMA2 CHI3L2 WNT3 TRIP13 LRRTM1 CKAP2 GCOM1 OCA2 AOX1 NEIL1 PPM1J FRMPD4 MMP16 MAOA CYP26C1 ADGRE5 KRTAP2-4 IGFBP3 SLCO2B1 C11orf96 LAMB3 DAPK3 MTARC2 ARHGEF26 VSIR SPTBN5 ORAI3 GPRC5A CD82 FAM13C PLEK RBPMS2 PID1 FBLL1 TRIM10 NPIPB5 SMIM38 GBP2 COL28A1 CLDN3 ZNRF3 DIPK2A CTAGE1 BNC2 RAI2 SNX18 ZNF608 CDC42EP3 RBPJ TBX1 DACT1 SSBP2 C1QTNF9B GPR143 ARL4D PIMREG FHOD1 COL17A1 SLC7A4 ITPRIPL1 NPIPB8 COL8A2 CCNI2 TUBA4B LONRF2 B3GNT5 CPA6 SH3BGR CYGB TMEM97 TOP2A SLC19A3 PTGER4 RASSF2 ARNT2 RAPGEF3 AP1S3 KLF17 RRAGD TEX10 P3H2 NEDD8-MDP1 C4orf36 SLC39A8 AMTN ARID3B ADGRB1 LGALSL HSPB3 CRACR2B H2BC18 ENAM GCK NCAPH FGFR3 FAM241B RIMS2 KLHL3 ST6GAL2 COL15A1 PPP1R3B WDR54 ZNF114 GRP STBD1 WDR62 PPP1R3G NRCAM STOM PSD UNC5B XKR6 AARD ROR1 C1QL4 SLC25A45 HLA-DRB1 CDK15 HEXB SLC5A3 GINS1 INKA2 FANCE GRPR DNMT3B MTMR1 XDH KCTD4 SLC29A2 KCNK1 CEACAM19 FLRT2 AJAP1 ECSCR ETV7 SFRP4 PLEKHG4B TRIOBP PDE4D FAT1 MPP7 PDE6A RAET1G VSIG8 SHROOM2 MT1E RSPO3 EMP2 PIK3IP1 CHRNA5 ATP1A3 BCHE RIPK4 S100A6 HIVEP2 KCNK12 TMEM171 FOXL1 KRT16 GPM6B HILPDA PAQR5 TPPP S1PR1 EBF2 MUC1 SERPINB1 CRISPLD2 COMMD3-BMI1 PCDH7 KLF14 LIMA1 TNFSF10 CHRNA1 PRDM6 CDC25C MMP7 SOWAHB UNC13B CHRM2 DLX3 ESPNL TMEM150A BMP4 RGS16 ELOVL2 GADD45B HUNK PTK7 NKX3-2 BHLHE40 NLGN4X DNAH11 ANXA2R NPY4R LDLR LCTL CNTNAP3 CRACDL MYOZ1 SATB2 TMEM63C KCNJ6 SMPDL3B NPAS1 EDARADD MYLIP GADD45A RYBP CD6 NAP1L1 ADGRB3 SPP1 KCNK15 NRIP3 KIF17 SAMD13 CDYL2 HRH2 PLAAT3 ALDOC OR10A6 GALNT15 PMEPA1 ADAM8 PSG3 CDKN2D KIF20A SAMD11 H4C16 CITED4 TMIE WFDC3 RASSF5 LRP8 CRACD SLC16A6 MYEOV PLXNC1 CPNE5 LRRC8B GPR63 RSPH9 CHST8 SLC27A3 ADRA1B DOP1B FOXP1 FBLN7 RNF122 OTULINL GSTO2 PCDH9 KRT80 KIF11 SLC1A1 ELMOD1 KIAA1549L MBP CASKIN1 TINAGL1 MID1 PCSK6 FN3K ZNF219 SGCA NR4A1 ZSCAN31 PTMA KCNA1 MAP3K15 ALPL MDGA1 PCDH19 ORC6 AIFM2 SPDL1 KLHDC9 CCDC138 PLEKHG1 NPIPB2 JAG2 AURKB SFRP1 PDE1B GOLGA8G LURAP1L EFNA5 TSPAN1 ADAM22 ETHE1 SCG5 SUSD4 DAPK1 ZP4 TIMELESS PPP1R1A CHST10 TRPC4 S100A10 RUNDC3A RRM2 TNFRSF19 RANBP9 ASPN CFAP96 GNG4 BLACAT1 CCN2 ATP8B4 MTFR2 ELMO1 IFIT2 MGAT4A ARHGAP20 CIART SAMD5 PPM1F CADPS2 SOBP HBQ1 EID3 ENPP1 RNF227 ARSJ TCF7L2 NPPB EMID1 PODXL SERTM1 ARHGAP35 ATP2B4 PEG10 THSD4 LAYN SLC1A6 ZCCHC12 DCN TSPAN10 MYO5C SLC8A3 FMR1 SLAMF1 PKN1 ZNF367 PSG5 CISH SLC8A2 CSTF1 IGSF3 CAMKMT PRR15 XKR7 PRSS48 PSG8 CNTNAP3C BEST3 RTN4RL1 FOXO6 SMPD2 STAT4 SLC7A14 LRRC75A NANOS1 CDC42EP2 DDHD1 PLSCR4 ALPK2 GGT1 ISM1 GADD45G ITGB5 EPHB1 ERC2 KCNK2 CCN3 MGST1 FRK FHOD3 IRF5 S100A1 ENO3 IGFN1 PRKCQ DUOX1 XIRP1 SSTR1 CENPA KATNAL2 CD24 RUNDC3B CAMK2N2 DBNDD2 PSG2 PUS7L GRB14 CA8 NUF2 FZD3 PTPRN2 LAMA1 GPR65 INSYN2A KRT81 FAM111B ERCC6L XG SMAD3 ACKR3 KLF11 ITPRIP MYO16 ARC RAB30 SPX SHE TTC39C IRS2 PLCXD3 DAB2 ARHGEF6 NEK2 SBK1 WIPF3 AKR1C3 FER1L6 MAP1A ID1 IL23A APOC3 CACNA1H DNAJC12 ERCC6 CCDC87 VEGFD H2AJ DEPDC1B RNF182 FOXO1 MKI67 SYT1 USP20 LXN RGS7BP SCN1B FGF16 LIMK2 ZMIZ1 WNT9A PRRX2 CLSPN MT1A SORCS2 EGF DTL SP140 MILR1 ENKUR VNN1 VWF SLC6A13 SCG2 GRIK2 KNL1 HBA2 E2F1 NFE2 RPS6KA2 CD93 SNX10 ACSL1 CEP55 CHST2 LAG3 ABHD4 PTPRO HRK PADI1 NEXMIF ARAP2 ZNF233 MISP3 PTGR3 NEK5 HKDC1 FAM131C PIF1 SOX7 CDK1 FMNL1 SLC22A3 ARK2C ACO1 DLK1 FAM50B KCNQ5 GREM2 RNF157 SORBS2 LAPTM5 WDR12 GDF7 MYB GALR1 AMIGO1 TTYH3 H1-2 CILK1 PCDHAC1 CX3CR1 MAST4 COL24A1 TUSC1 TNFRSF1B ITIH3 CPA5 C5orf63 KCNC3 ITGA2 MFNG FOXD2 TSPAN18 STIM2 NXPH2 C3orf70 PHKA1 CAMK4 RNF125 HASPIN TCIRG1 PITPNC1 TMEM37 THSD7B ICAM2 ARHGAP26 GPR153 MGARP KCNA2 ZNF423 SHANK2 GASK1B TENT5A TUBB4A SRRM3 ADRB2 CD34 EDN1 MTHFR MUC12 PRCD KIAA2012 PALM3 CLEC2D RBM20 LRRC10B DCDC2 BACE2 PAPPA2 KLF15 PIK3R5 PLCG2 TNFAIP8 KREMEN2 PGPEP1 GPC4 GPX7 ZC3H12B CCDC9B KCNK6 WNT7B WSCD1 TMEM70 PTCH1 CEP250 STRA6 CRISPLD1 CLGN ZNF792 NECAB2 FBF1 NRG1 BEND5 CDH4 ZNF467 FLRT3 ACSL6 BUB1 KIF4A RASL10A PTPRF GALNT14 PPARGC1B EXPH5 CHURC1-FNTB PCBP3 CTSH RFC5 SNCB KCNJ12 KAZN KIF21A GREB1L PDK3 SEMA6D RFTN2 TNXB KCNT2 ASF1B HMSD RNF207 PRKAA2 ETV4 BLM SPAG5 CARF TMEM121B ZDHHC23 SAMD3 MAP3K8 MND1 CX3CL1 PIK3R1 TUBB3 HTR7 ZFP36L1 CDC20B ARVCF CDKN3 ADAMTS8 COL6A1 PPP1R3C PPM1E ITGBL1 CRYBA2 FAR2 CENPN DCHS2 INSIG1 ADAMTS5 DLX4 SLC48A1 COLEC12 FAM47E-STBD1 ITGA6 USP44 KRTAP2-3 ITGA8 CCDC181 DLX2 PKP2 C2 B4GALNT3 KIAA1549 EPS8L2 RGS7 HECW2 HBEGF CCL28 N4BP2L1 C5orf46 WNT10A GABRR2 NEFH STOX2 GFRA2 SPEG SCN5A IHH FAIM PRSS53 AK4 RNF152 LRRC15 CDH18 SOX11 NOTUM AVIL ZNF730 TMEM132D RIMS1 FCGR2A SLC13A5 TXNDC16 NOG RIPK3 TSPAN12 CACNA1D PTGFR SYT16 PSG6 TRIB1 ADA MCOLN3 SIK1 KRT33B GDPD5 SPOCK2 EPHA4 ACOT11 RABGAP1 MCM5 ST6GALNAC3 TEDC2 CNTN3 PTGS1 KCNJ8 GRAMD2B AGT CDHR3 ATXN7 AUNIP TNS4 STAC3 RAB32 NCOA2 TNFSF12 PRNP CD68 DENND3 FAM78A CAPNS2 IGDCC4 CFAP221 LPXN SPC24 GNAO1 GSAP SMPDL3A CFAP54 C2orf72 NOL4L NTRK2 SORBS1 NCAPG GREM1 DLGAP5 KANK4 MTUS2 CYTH4 ZNF366 NECTIN1 TTN POLQ RAB20 VXN GPC2 EMP1 IL17RE LIMD1 TLL2 INSYN2B TNFRSF6B LRRCC1 SH3RF3 PDZD4 THAP8 ACTBL2 RAB3D KIF15 SNTG2 GNB1L SSC4D HSPB7 SCARF1 XAF1 A4GALT CDC25A PTP4A3 KHDRBS3 SOX15 SERPINB2 PLEKHH1 KSR2 LIMS2 CCDC150 IRF6 ACOT4 PALM2AKAP2 CASS4 HHIP WNT16 INA EPGN LGR4 GALNT9 DBF4 AURKA CDH3 KRT23 WNT4 PIGH LYN CACNA2D3 SOWAHD PCDHB13 ZNF521 KRT32 GNA14 BAIAP2 ZNF396 ALOX5AP CEBPA PNMA8C PLEK2 SLC3A2 OLFM1 NOX4 RAD54L RBP7 PACSIN1 NMNAT2 RNF144B MYH15 TBC1D30 LHFPL1 PRRX1 GRAMD2A GIPC2 VWA1 JARID2 TIPE3 SEMA5A DRGX RUMY4 LFNG PORCN LPAR4 UPK1B MAN1C1 TMEM151B HEY1 ADCY1 CARMIL2 SHCBP1 PRC1 RNF212 SERHL2 KRT18 GALNT12 OVOL1 OSMR CACNG4 PIANP IL6R COMP C1QTNF9 CHRDL2 TOGARAM2 BRCA2 SLC40A1 TMEM265 FOXC1 ZFYVE28 VPS37D ADORA2B IQCN C13orf46 RMI2 SLC30A3 NCALD TMEM191B PARPBP RND2 NLRP10 SLC14A1 PCDH1 GINS4 HIF3A C10orf67 DMBT1 FRMD6 PROC CLMP PPIAL4C SEMA6A DNAI3 SACK1D PDE8B HTRA3 SLCO1A2 RASD1 SLCO4A1 RCSD1 GIPR LMOD1 CNIH3 MEX3A WNT9B SPSB1 ARHGEF10L MSC PARP4 TRIM67 LBH KRT14 CASP1 RSPO2 INSIG2 DOC2B ASPM NGFR BAMBI UNC119 SPRED2 TMEFF1 MIPEP CDK5R1 DNER ZNF704 ZNF843 TMEM198 SBSN NPTXR NUSAP1 ROR2 LGR5 CNTNAP3B ARHGDIG DBNDD1 CCDC80 EBI3 PRSS35 CORO1A MAP3K21 GAD1 PELI2 ANK1 KCNE4 RBP4 C9orf50 PRLR ISYNA1 HOGA1 DGKI TENT5B IGSF9 KCNF1 CHRNB2 IL1RAPL1 RHBDF2 DOCK8 CLEC3B UBD PURG BDNF ILDR2 MCTP2 UPP1 JPH3 ACSBG2 SPAG8 CRLF1 CARHSP1 XRCC2 EZH2 BUB1B CD74 KLHL29 C11orf52 DENND2C CLDN1 LLGL2 TRAF5 ABTB3 NCAM1 ZNF395
